Paper: PMC11730115
Gene lists read by software from the paper's tables and supplementary files (Rummagene). Names were converted to human gene symbols, whatever the organism studied; row order is not kept.

Column: SC-016-D4SC06745B-s002.xlsx-Kcr_sites_by_Cr-alkyne-Gene
Genes (59): THUMPD1 HNRNPA2B1 NONO H2BC18 CBX3 GTF2I H1-2 MTA2 NUCKS1 SETSIP PCNP MAPRE1 H2AZ1 PDCD4 HNRNPC DHX9 NDNF HMGN2 H2AC11 EEF2 PARP1 SRP14 ZNF735 PSMC1 H4C1 TP53 PTBP1 H2BC3 DNAJC8 PFKM SMC3 PSPC1 RAN DDX21 UBE2T NUCLEOLIN SFPQ H2AC21 PFKP H2BC5 NPM1 GCLC EEF1A1 SSB GLCE FABP5 WIZ FEN1 TMPO H2AC20 HMGB1 H3C1 HMGB3 RCC2 SF3B2 H1-4 H2BC13 H2BC26 H2BC11

Column: SC-016-D4SC06745B-s002.xlsx-Histone_Kcr_sites_by_IP-Gene
Genes (17): H3-7 H3C1 H2BC13 H3-3A H2AC4 H1-4 H2BC21 H2BC5 H2BC26 H2BC15 H3C15 H4C1 H2AX H1-2 H2AC20 H2AZ1 H2BC18
